Paper: PMC13663137
Source: Rummagene, which extracts columns of genes from supplementary tables. Genes are given as human symbols even where the study used another organism, and not in the table's order.

Column: 13058_2026_2348_MOESM1_ESM.xlsx-BJC_BC_Results_suppl_tableS1_re-Unnamed_2
Genes (106): A1BG A2M ADIPOQ AFM AHSG ALB AMBP APOA1 APOA2 APOA4 APOB APOC1 APOC2 APOC3 APOC4 APOD APOE APOL1 APOM ATRN AZGP1 BCHE BTD C2 C3 C5 C7 C9 CA1 CAMP CD5L CDH13 CFB CFH CFI CLU CNDP1 CP CPB2 CST3 F12 F2 F8 FBLN1 FETUB FGA FGB FGG FN1 GPLD1 GPX3 GSN HABP2 HP HPX HSPA5 HSPB1 ICAM1 IGF1 IGF2R IL10 ITIH2 KNG1 KRT10 KRT2 LBP LPA LRG1 LYZ MASP1 MASP2 MMP2 MMP9 MST1 ORM1 PLAT PLG PLTP PON1 PON3 PRDX2 PROCR PROS1 PROZ PRTN3 PZP RBP4 S100A9 SELL SERPINA5 SERPINE1 SERPING1 SPARC SPP1 TF TFPI TFRC THBS1 THBS4 TIMP2 TNC TNXB TTR VASN VCAM1 VTN
